Paper: PMC8786967
Source: Rummagene, which extracts columns of genes from supplementary tables. Genes are given as human symbols even where the study used another organism, and not in the table's order.

Column: 41467_2022_28105_MOESM18_ESM.xlsx-Fig_S9A-RPKM
Genes (23): KLF5, OTX2, SOX17, ZIC3, TFAP2C, ZIC2, NANOG, ZIC5, KLF2, KLF4, UTF1, GATA4, TFCP2L1, CD38, POU5F1, NANOS3, PRDM1, DPPA3, KIT, PRDM14, KLF17, TEAD4, TBX3

Column: 41467_2022_28105_MOESM18_ESM.xlsx-Fig_S9B-downDEGs_inCRISPRi-LTR5Hs_vs_CRISPRi-empty
Genes (109): MYCL, DEFB107A, STOM, RNF135, ASRGL1, APOE, SLC25A44, ZNF90, S1PR3, SEMA6A, DR1, SLC60A2, EEIG2, CHCHD4, ARL4D, TNK2, SAMHD1, CD38, ELK3, TMTC1, CLPX, ADM, VSTM2B, PRRC2B, TMED5, REEP6, ALPL, WDHD1, ZNF682, PTAR1, CFAP95, RAD51, FUCA1, NDUFV1, RUFY1, MSTO1, ORAI1, NDUFAF7, AFF1, GSTP1, SLC4A8, NRBP2, NRIP3, IL6ST, VSIG10, PAIP1, TCEA1, STAT2, APOC1, SEC63, CACNA2D2, HEY2, BICD1, CNIH4, ZNF875, IFT172, FNDC4, RASD1, SHC2, ZNF232, CERT1, MT1E, CEBPZ, OXT, KLHL18, ARFGEF2, CCDC163, CHST2, ENO2, NLRP2, SOCS4, SMIM10L2A, SLC66A3, PLAAT3, NDUFAB1, PGM2, TMEM167B, ITM2C, EPPK1, HYCC1, NFKB2, PTCH2, VWA1, RGS16, ST6GAL1, TXNDC15, SLC25A16, TAF13, LYPLA1, A4GALT, DCPH1, ENO1, PUF60, MPHOSPH8, ZDHHC9, GSTA3, BRD3, THOC5, KLF7, RMND1, MYBL2, GABRE, MPI, RAB3B, MYC, PROM1, LPCAT1, SPSB2, RBBP9

Column: 41467_2022_28105_MOESM18_ESM.xlsx-Fig_S9B-Unnamed_1
Genes (107): CEBPZ, SPSB2, NDUFAB1, VWA1, STOM, RAD51, LYPLA1, MT1E, CHST2, THOC5, NLRP2, ZNF682, ENO2, CACNA2D2, LPCAT1, SLC25A16, RMND1, NRBP2, NFKB2, ELK3, TAF13, CHCHD4, KLF7, SMIM10L2A, FUCA1, VSIG10, S1PR3, ITM2C, OXT, GSTA3, SLC66A3, PGM2, GSTP1, MSTO1, EPPK1, RGS16, NDUFV1, ST6GAL1, ARFGEF2, MPI, PAIP1, CCDC163, TCEA1, SHC2, SLC4A8, RAB3B, MYBL2, CD38, KLHL18, RUFY1, NDUFAF7, ZNF90, CNIH4, ALPL, PTCH2, ZDHHC9, ZNF232, APOE, STAT2, WDHD1, MYC, A4GALT, SOCS4, EEIG2, TMTC1, BICD1, REEP6, IL6ST, TXNDC15, RASD1, CERT1, GABRE, ARL4D, AFF1, CLPX, RNF135, CFAP95, ENO1, DCPH1, TNK2, ADM, SAMHD1, MYCL, BRD3, TMED5, SEC63, SLC25A44, TMEM167B, DEFB107B, PROM1, DR1, PTAR1, PLAAT3, ASRGL1, SEMA6A, MPHOSPH8, PUF60, HEY2, NRIP3, APOC1, HYCC1, SLC60A2, FNDC4, IFT172, ZNF875, VSTM2B, RBBP9

Column: 41467_2022_28105_MOESM18_ESM.xlsx-Fig_S9B-Overlapped_genes
Genes (86): GABRE, KLF7, NDUFAB1, REEP6, PGM2, NRBP2, RNF135, KLHL18, ASRGL1, MYCL, SLC25A44, MT1E, PROM1, RASD1, CERT1, CACNA2D2, PUF60, TNK2, PRRC2B, EPPK1, ORAI1, SEC63, NDUFV1, VSIG10, CCDC163, IL6ST, PLAAT3, TCEA1, VWA1, GSTA3, TXNDC15, ZDHHC9, THOC5, GSTP1, CHCHD4, RAD51, ENO2, MSTO1, BRD3, SLC25A16, ST6GAL1, SLC60A2, ELK3, DR1, FUCA1, SLC66A3, MPI, ARL4D, RBBP9, STAT2, SOCS4, APOE, HYCC1, TMEM167B, RAB3B, WDHD1, VSTM2B, ENO1, CD38, RMND1, NFKB2, RUFY1, EEIG2, ZNF875, LPCAT1, S1PR3, PTCH2, RGS16, SMIM10L2A, CFAP95, NRIP3, DCPH1, ITM2C, IFT172, ALPL, MYBL2, TMTC1, CNIH4, STOM, FNDC4, ARFGEF2, SLC4A8, ZNF232, CHST2, APOC1, ADM

Column: 41467_2022_28105_MOESM18_ESM.xlsx-Fig_S9B-upDEGs_inCRISPRi-LTR5Hs_vs_CRISPRi-empty; 41467_2022_28105_MOESM18_ESM.xlsx-Fig_S9B-Unnamed_7
Genes (26): ACTG2, GFRA1, DNALI1, GNB4, DCAF5, PCYOX1L, PDZD4, PCDH18, IRX4, FN1, HTR1D, SHISA3, ARTN, TM7SF2, OVCH2, IL27RA, ASIC1, SHH, NTS, FGFRL1, SPRY1, CCND1, VIM, EDN1, KRT18, RAB17

Column: 41467_2022_28105_MOESM18_ESM.xlsx-Fig_S9B-downDEGs_inhPGCLC_vs_hESC
Genes (1538): FOXN2, NUDT13, GPR63, ZNF729, PRR14L, E2F3, USP37, HOXB1, PARPBP, TMEM184C, UBE2K, RSBN1L, HOOK1, ESF1, RCHY1, MTMR2, EMSY, ATM, CDC42BPA, DHRS3, OSBPL1A, CXADR, ZNF782, ANKIB1, RAB3GAP2, IL3RA, GAS6, GATAD1, AIG1, ZNF525, CEP152, PKN2, SAV1, SUPT20H, TMEM267, TFB1M, SKIL, CDK13, ZNF714, IMPACT, HTR2C, MFGE8, CD55, DONSON, PLEKHG4B, WDR75, RANBP17, UBE2V2, ROR1, EPM2AIP1, MED4, NUDT12, PCCA, PRAG1, TOP2B, SFRP1, NIFK, SPRED1, ZMYND8, TGDS, ZDHHC17, RSBN1, USP34, AP5M1, RANBP6, GTF2E1, BRIP1, XPO1, JMJD1C, CCDC82, LSM8, FAM161A, SGTB, BMPR1A, GOLM2, PRPF38B, ANTXR1, ZNF260, MBTD1, LEO1, ADCY2, GLCCI1, CD200, RAB2B, MAPKAP1, PLBD2, GLS, ARHGAP32, HOXA1, TOP1, ARHGAP5, SP3, SAMHD1, RPS6KA3, TRAPPC2, GSK3B, ZNF577, USP53, AGO3, MBTPS2, CHCHD3, HMG20A, PEX13, ZNF99, AK3, BTBD3, PDE7A, IRS2, JAKMIP2, DCUN1D4, SYT6, CCDC6, BRWD1, COX7A2L, LMBR1, NF1, ALCAM, CEPT1, GLI2, TENT2, ZNF84, SLC19A1, DLG1, EFCAB13, TNKS2, STXBP3, NLK, VRK1, PHC1, KIAA0753, SLC16A1, FHIP1A, GJA1, SNRPG, BUB1B, BLTP1, TBC1D31, HDAC2, SLC7A3, ATRX, DCUN1D1, VEZT, CHKA, STK4, PARP14, ZGRF1, ARL14EP, ECHDC1, PLAG1, RUNX1T1, NSD3, PSAT1, CCDC112, SCAF11, COL4A5, COX20, GALNT3, SLC25A40, USP6NL, UST, SAAL1, EML4, FAM171B, FBXL7, KANSL1, POLR3G, ZFAND6, OSBPL8, DDTL, PTPRZ1, PHACTR2, TSLIG3B, GALNT7, PKIB, ZNF101, NUDCD2, DOP1A, MAPK8, GAN, GADD45A, MPDZ, ACSF3, ATF7IP2, CEP290, ZNF43, PHF14, DLGAP1, TRPM7, ETNK1, PRDM14, TRDMT1, ZNF93, COP1, URI1, CLOCK, ASMTL, WNK2, ANKRD18B, C1RL, TCF4, SIRT1, ZNF253, PGRMC1, CDCA2, CENPK, ZNF398, IREB2, RIC8B, PGBD4, HIBADH, MRPL50, DCBLD2, ZNF678, NES, SLC19A2, TOX, RPL39L, STAT1, CLU, ZNF780B, HEBP2, RFXAP, GNPAT, GMCL1, USPL1, PFDN4, WDR19, BORA, NLGN2, UBE2D3, TUT4, FANCM, HAUS6, RTN4, MYEF2, ATAD5, EFNA5, KCNT2, CISD1, MUC3A, ITFG1, CCDC14, RAVER2, DEPDC1, ADNP, DPH6, IL34, SLC16A9, STAC, CTTNBP2NL, SIRT5, PTPN13, ZNF738, MTF2, LRRC8B, ELOVL7, WAC, MTRF1L, ZFP69, DCAF6, FAM3C, LEMD3, KNDC1, HMGA2, ESCO2, STK38L, GAS2L3, WDR89, ASH1L, TRIB1, MED21, SFXN1, CENPU, FOXJ3, CWC27, ATG10, PRIM1, RSF1, GOLGB1, KIAA0825, MAT2B, MTMR12, IGF1R, RFX7, MGRN1, PAK1, SLC30A9, INTS13, DEPDC1B, ZC4H2, ZNF138, DNM1L, HDGFL3, SYNCRIP, EIF4B, UBL3, DHX57, ZNF184, SSX2IP, HIBCH, SMC3, ENAH, FRA10AC1, PHF6, ALDH1B1, ATG12, FBXO22, SYN3, INIP, KCMF1, FAM162A, PLA2G12A, CEP295, PKP4, MRPS27, SCN8A, SMARCA5, CEMIP2, CWF19L2, CECR2, DSG2, PRKRA, PMAIP1, DMXL1, XKR6, PRKX, GRID2, ECT2, RALA, SRP9, MIA3, MTDH, LCORL, NDC1, NIPBL, ZNF711, PLP1, ZCCHC7, VPS54, ASGR1, UBE2E2, FMR1, CLIC4, ZNF462, CXCL12, HACL1, RICTOR, ZNF257, NSRP1, ACBD6, YAP1, CCDC122, ANKRD50, FGF4, AIMP1, MAP2K6, APOOL, RBM41, TRAM1, C18orf54, AFG2A, POLI, LPP, LARP1B, EIF2AK4, MIER1, DCUN1D2, GMFB, SDAD1, PPP4R4, SRPK1, CACNG8, TMEM126B, RSL1D1, SMIM15, PHF21A, TUBE1, SYNE2, DRAXIN, OPA1, ARMC10, SLC22A17, UGGT2, TSC22D2, UBE2E3, TCERG1, ZNRF2, KPNA5, TOX3, KIF20B, RABEP1, POLA1, FANCI, CPD, SMAD2, PLPP3, ERCC8, C9orf72, RO60, NLGN4X, MKI67, ELP2, CIP2A, DESI2, ZNF280C, GPM6B, USP13, NQO2, ELF2, GABRB3, PGAP1, VCAN, BCLAF3, MTBP, VAT1L, PLEKHA5, ZNF431, ZNF429, NPY, TIMMDC1, INVS, SRFBP1, ZNF141, NEFM, COA6, MOB1A, GDAP2, KIF18A, SERINC5, C13orf42, ANKRD10, PAN3, UTRN, DCUN1D5, STIL, NOP58, ASCC3, SYT14, VPS13A, DNTTIP2, TTC21B, PNRC1, ASPM, XPA, THOC1, STRN, GULP1, ZKSCAN8, ZBED5, MMS22L, SLC30A7, GNPNAT1, CHD9, CDK6, DMTF1, TRPC1, RAB2A, RBM4B, TMED5, ACTA1, SMARCAD1, ITSN2, APPBP2, CUL3, TAF1D, THBS1, WDR5B, TPP2, WDFY3, CCDC152, MBIP, TTC1, RNPC3, ZNF557, INTU, CACHD1, TERF1, TATDN1, OLIG3, PIAS2, KLHL4, SPINK5, KCTD9, BDP1, FAM76B, CHIC1, STC2, BROX, GCC2, RFC3, MAD2L1, ANLN, ZNF681, DZIP1, STARD4, TRIM33, LYRM7, DPPA4, CHD1, CC2D2A, REPS1, PTPRK, KYAT3, MEGF10, SCNN1A, PLSCR1, OBI1, ZNF827, ODF2L, MRPL42, CYP3A5, CNMD, THUMPD2, C5orf24, DDX18, HOXA2, SASS6, ZNF507, PLK4, BBIP1, ATF2, CSTF3, GTF2H1, DOCK3, GALNT17, GABPA, MYH10, BLTP3B, POLQ, TNRC6A, RCN2, NXN, KCNG3, VWDE, ADGRA3, PPP4R3A, STK33, KIN, MAP4K3, CDK1, TNPO1, PCDH18, PIP4K2A, KIAA0586, LSM1, FBXW11, ARID2, CCN2, RNF175, MMADHC, PDK3, PPIL4, NGLY1, PTEN, MYNN, SEPHS1, ATP13A3, WNK3, HLTF, SKIC3, PTAR1, ABHD17B, DNAJC2, AFTPH, CPLANE1, CAVIN4, PHKB, ZNF254, STRN3, FAF1, TYMS, KIAA1586, GORAB, ARRDC4, RAD1, ZMYND11, SALL1, CDK8, HMMR, ELL2, RCOR3, LRRTM4, C1orf52, MARCHF7, ZNF75D, UBTD2, FZD3, ZNF382, MED14, UBE3D, VEZF1, NFAT5, DMAC2L, TTYH1, LDB2, RIMS2, GPATCH2L, FARSB, MMP16, CPSF6, TLE4, FGD4, VPS45, MINPP1, SSBP2, ATF1, TPBG, ROCK2, ZNF334, ZNF397, COG5, NARS2, CCDC150, UBE2G1, KRCC1, KLHL20, USP9X, SEMA6B, HIVEP2, SMG1, BRD7, ZNF326, AGFG1, CEP57, TRIP11, FABP5, SMC5, SPIN2A, PCDH11X, ZNF850, CACNA1B, PEX2, NT5C2, USP45, MED13L, UBR2, AP3B1, FRAS1, NAA15, ORC3, WWC2, SLC44A1, SH3BGRL, CNIH1, TEX10, ZNF449, ALDH3A2, PIAS4, MARCKS, DZIP3, PLXDC2, RPGRIP1L, CETN3, HOOK3, CCDC136, CEP63, TANK, CIBAR1, KIF4A, IQCB1, AGTPBP1, SCLT1, CDKN3, PIGF, COA1, UBA6, STAP2, PTGS2, AZI2, CD46, SCG3, MAP4K5, VLDLR, CEP162, FICD, ALG5, CDIN1, SNX13, SUZ12, SIX4, ATAD1, CSE1L, SEMA3E, FGF2, RAB23, WWP1, CRIM1, FKBP5, CD24, BCKDHB, YES1, ZNF736, USP1, HEPH, COL1A1, TFDP2, CHMP2B, DHRS7B, RNF38, PNPT1, TASOR2, BBX, ARFIP1, MBD5, FAM133B, TMA16, IGF2BP2, GNL2, C1GALT1, BMP2K, GALNT1, DCLRE1C, RAB28, RLIG1, EEA1, BTAF1, FANCD2, CEP350, CD2AP, MBLAC2, SLC22A15, PDLIM1, ANK2, EFR3A, ZBED8L, PREX2, FBXO5, TRERF1, PEAK1, RBBP6, AP3S1, TBL1XR1, RPAP3, PTP4A2, ZFAND1, ZDHHC2, KPNA3, PIBF1, UPF2, NAA16, SLC25A36, UBAC2, HSPH1, SPDYE5, MRPS9, ZNF124, FAM124A, BRD10, ZC3H15, EXO1, ALMS1, RFX3, SEPTIN3, FEM1C, LARGE2, TCAF1, TMEM181, ZNF562, PCMTD1, FRS2, KLHL7, FAM111B, CPNE7, SART1, EIF1AX, CASK, GSKIP, POLB, EIF4E, USP38, PEX12, TTC17, ATF7IP, CTDSPL2, XRCC2, ANKRD26, ERCC6L2, ARL5B, SYT1, DBF4, G2E3, HERC4, TMTC3, PSTK, ACAD8, ZNF786, JARID2, ZNF100, CDC7, MTX2, MEF2A, KIF11, PPIG, KPNA1, SLC7A11, PDS5A, NBDY, PPP2R3A, NDUFA5, TNKS, TBCK, N4BP2, KATNBL1, SACK1D, SENP6, SNRNP48, ZDHHC6, PPA2, THAP6, CPSF3, WDR35, LYSMD3, SERINC2, NUMBL, ZNF268, PCNX4, PIAS1, HSD17B14, PBX3, TMX1, CXXC5, CASP8AP2, OTUD7B, PURG, HSPA2, HEY2, CCDC88A, MTERF3, ME2, GNPTAB, FZD7, MTMR9, SKIDA1, AGPAT5, MAP7, RBPMS, UBE2E1, KANSL1L, MICU2, TRMT1L, TRPC4AP, RBPJ, FZD6, G3BP2, RAD51AP1, CNOT4, FBXO48, DENND4C, FBXO11, YAE1, HOMER1, RLF, IMMP1L, ZNF589, CENPE, EPC1, CCDC186, C1orf21, SNAPC4, CNKSR2, FOXO1, ZNF483, SPINK8, IARS2, RNF130, VPS37A, MRTFB, SALL3, BPTF, ZNF189, SGO2, BBS10, STYX, SETX, OFD1, GPR137C, ZNF331, BRCA2, ZWILCH, TOPORS, PIK3R4, SRSF11, SCYL2, ZNF292, SMARCA1, COMMD10, THOC2, ZNF519, SCMH1, MLF1, METTL5, C9orf85, GTF2F2, FANCB, ZNF202, TCF12, AKAP11, ASPH, ANO6, ZNF302, SSB, ZNF277, PELI2, PBRM1, MAP3K21, CCDC90B, MAP10, ARHGEF40, UCK2, NECTIN3, ZNF33A, PODXL, SPART, TMEM237, DNMT3B, POLE2, CWC22, PRPF40A, ABHD13, ATP1A2, MYSM1, MIX23, GPR176, HMGN5, ARRDC3, PRKD3, TCF7L2, CCNL1, MARCHF5, ZRANB3, UGT8, PKD2, SMG7, ELMOD2, ZBTB26, CEP120, EZH2, EIF3J, INTS10, NSUN7, VAPA, SPCS2, NUP54, GPR180, CENPF, ZNF569, RBM26, GCNT2, SCFD1, C18orf21, MACF1, RAI14, PIK3C2A, RIDA, ZNF140, ZDBF2, ZBTB7A, NECTIN2, CCAR1, TOP6BL, MTREX, ZFC3H1, LATS1, SREK1IP1, PHF21B, MFSD8, ZNF639, DIAPH3, NEXN, ZC3H6, PHC3, PANK1, PSMC6, NAMPT, CCNG1, PHLDA1, PAM, SCGB3A2, PRPF39, LGR4, STXBP5, CDYL, MIB1, SPPL2B, DPM1, TRAPPC8, USP47, KTN1, ADAM23, ZNF770, ZNF728, XIAP, TCAIM, TMEM106B, LIN9, COG6, RRM2B, CTTNBP2, GPR21, NLN, LRIG1, AVL9, PPP1R12A, MIOS, EIF2S3, TSC22D1, RBM12B, HPS3, AUH, PMS1, CAPRIN2, HMGN4, PCNX2, GRK3, AIDA, DUSP16, NOC3L, ZMYM2, SMS, PTPN14, CTPS2, ZNF891, FASTKD1, MRPL39, ZNF613, KIF18B, FAT1, FYRD1, IGSF1, TMEM98, TDRP, OTUD1, AP1S2, MAGI1, ARL5A, BLM, CDCA7L, RBM25, ZNF251, ADD3, TIGD7, ARID4B, TJP1, NR1D2, CUL5, NAP1L1, ZBED8, AQR, YTHDC2, ZNF69, ZNF616, RIF1, WRN, NALF1, TBK1, UCHL5, UNC5D, HIF1A, AGK, HTR1D, ANKRD17, SACM1L, ACSL3, EDA2R, MARK1, NHLRC3, TUNAR, S100PBP, PHF20L1, ARL6IP6, HMGN3, RASSF8, TOP2A, ZNF155, EHMT2, PUS7L, OTX2, RILPL1, STRBP, ATXN10, ZNF85, LUZP1, PGRMC2, NHLRC2, NDUFAF5, TRMT61B, ETAA1, MON2, AKAP9, UBE2N, GLO1, MAP7D3, TTF2, PDS5B, DPH7, GNAQ, CEP78, PNISR, POU2F1, CRIPT, CFAP97, PROSER1, TCF7L1, PTCH1, SUV39H2, EXTL2, RIPK2, TAB2, CCDC18, MED31, SLMAP, FLT1, NUS1, KIF5C, ERMP1, TRIM24, CLEC2A, SMIM10, ESCO1, ADAT2, TMPO, LIG4, RECK, CEP83, BCL11A, SACS, ODR4, NAA35, SLAIN1, NUDCD1, RASAL2, LRRC58, FBXO17, CCNA2, ADGRV1, QRSL1, PIP4P2, SKA3, PSIP1, SENP1, CAPN7, CNOT2, NFYB, ZNF669, CMC1, PIK3CA, BCAT1, ZNF117, AASS, SALL2, ATXN3, APELA, CCDC66, SVIP, SMAD4, JPH1, ARHGEF9, SP4, DHX36, ALG13, NAA25, DNAJC24, TMEM47, BRAF, TAF4B, NR2C1, CDC27, PELI1, SNTG2, SHPRH, DUS4L, EMC2, KAT6B, USP49, DNAJB14, QSER1, NUFIP2, RASA2, TRAF5, NUP37, TTK, PDCD10, KIAA1143, GPBP1, BAZ2B, TRMT11, USO1, INTS6, TRIO, ROCK1, P2RY1, KCTD3, FREM2, PARP11, GLB1L3, MAP3K7, R3HDM1, LRPPRC, IDE, SRD5A1, STK26, ZIC2, SEC24D, ELOVL5, ADSS2, ZFAND3, ZMYM1, VTA1, GOLIM4, MTHFD1L, DPYSL3, ANKRD28, FST, ZNF730, IRS4, ORC4, HNRNPLL, ABHD18, ORC5, GINS1, ZFP1, SC5D, ZNF793, GRPR, KIF21A, SNX5, ZNF107, PCNX1, TMEM167A, PDGFA, PARP8, GOPC, IGF2BP3, GMPS, ZMYM4, ZIC5, GLMN, NBEA, RELCH, TUBGCP3, EPC2, ZZZ3, SIK3, ZNF518A, WEE1, FOXRED1, SEC22A, AP1AR, FAM111A, GOLGA4, NDC80, MRPS30, PEX1, ZDHHC13, PNN, NSL1, DNAJC28, HELB, BLOC1S2, UGP2, MYO1E, ZNF732, SLC39A10, TBC1D32, SLC30A6, DCAF17, LDAH, OXNAD1, PAK1IP1, ANKRD12, NME6, CHN1, CSNK1G3, COPG2, TSEN2, PHF3, ZNF680, SPATS2L, PPIP5K2, LIN28B, ACAP2, PMM2, FBXL4, EXT1, APTX, TAF9B, FBXO25, ZNRF3, USP44, STC1, HSPBAP1, MOSPD2, EBAG9, EXOC2, ZNF311, ZNF644, CCDC138, NEMF, TLK1, MLLT10, TMEM161B, TSPAN3, ZIC3, SLC30A1, SLC39A6, DNAJC10, VWA8, ATR, FSD1L, OCIAD2, MSANTD2, PTBP2, GSDME, SEMA4D, ARID4A, CNN3, PRP4K, ZNF91, JMY, RBM4, HPRT1, ZNF280B, LYPLAL1, JADE1, DTNA, FGFR2, MDM2, CER1, RMI1, GPC4, SLC36A4, DEK, WDR36, SYDE2, SLC38A1, ATXN7L1, SMC6, ZNF354B, PTPN4, ZNF708, SEPTIN7, NAA50, TP53BP2, DTL, MCU, TNFRSF10B, WDR43, PPP2R5E, PPME1, RTKN2, TMX3, ANOS1, CACNA2D1, KDM2A, RNF213, CDC37L1, CCND1, SLC4A7, KIAA0319L, CCDC34, ZNF92, PHLPP1, BOD1L1, PGGT1B, TPR, SH3YL1, MSANTD4, TMEM87A, RNF220, MAPK14, PGBD1, PPP2R2A, ZNF718, MTX3, TRMT13, SLC25A4, MIS18BP1, VKORC1L1, PTPRG, IRX2, MZT1, RAB4A, SETD5, PUM3, FAM117B, ZNF148, KRR1, TTC19, BUB1, AHCTF1, TET1, MAP2K4, USP31, CNTLN, MANBA, KIAA1958, FAAH2, ARV1, SHISA9, ANKRD13C, PRDM5, TRNT1, NPAT, KMT2E, ARMC8, C1orf54, SNRNP40, TIGD4, KNL1, ADGRL3, HBP1, REEP3, ZNF14, CRISPLD1, FIGN, RAP2A, PPWD1, SH3GLB1, CDC73, NUP107, WDR44, KCND2, KRAS, ACADSB, L1TD1, RESF1, TAF1B, OLA1, ODC1, RB1CC1, KDM6A, ZRANB2, PRMT3, PAWR, PDE9A, LRBA, CKMT1A, DUT, FGD6, MRPL13, CGNL1, PAQR3, MAN2A1, INTS7, ARIH1, CLASP2, WASHC4, CLK4, GABBR1, SEPTIN10, FOCAD, CSRP2, MAN1A2, TIGD1, NUP35, CAMKMT, EXOC5, ZDHHC20, PHIP, XPO4, FLVCR1, UPF3B, KRABD5, IKBIP, RPAP2, CCSER2, PALB2, TMEM218, CAMSAP2, ZNF595, BGN, ZNF208, LRRCC1, TTF1, RARS2, RRAS2, IBTK, SREK1, USP25, ZNF676, TXLNG, ZNF33B, CEP44, EPB41L5, OSGIN2, E2F5, MRE11, SPAST, IPO7, HDX, TARS1, WBP4, EHBP1, NEO1, ZMYM5, PLCB4, SINHCAF, ENPP5, POT1, KIF15, ZNF445, ANKS6, CKAP2L, FAM135A, RALGPS2, SOS1, PCM1, KIF23, NEK7, TRAPPC13, CKAP2, PPID, MED6, VASH2, WASF1, CENPC, FGFR1, EIF5B, CENPQ, PCNP, CCN1, ZNF90, TWSG1, ZDHHC21, VOPP1, UBLCP1, ZNF195, C10orf88, RGMB, C2orf69, ORC2, GRHL2, COBL, APIP, DENND11, FANCL, ZNF267, ZNF121

Column: 41467_2022_28105_MOESM18_ESM.xlsx-Fig_S9B-Unnamed_9
Genes (1539): THOC2, PDS5B, HIF1A, VTA1, ATAD1, DCUN1D2, CNMD, SP3, MED14, FBXL4, VRK1, ZNF260, IL3RA, MED21, SGTB, GCNT2, FANCB, ATR, FAT1, UBLCP1, CNOT2, USP53, C10orf88, KIAA0319L, COG5, CEP350, MOB1A, GPC4, VAPA, TMTC3, TAF4B, UGT8, SPIN2A, HDGFL3, NOC3L, USP45, GJA1, TAF1B, PRDM5, SKIDA1, DHX36, RALA, LARGE2, ADGRL3, SLC7A3, MAP7, ANKS6, SEPTIN10, AIG1, PTPRG, BRD10, PHF14, HSPA2, TRPC4AP, SGO2, RARS2, PALS2, ESCO1, DPPA4, WNK3, G2E3, RASSF8, KIF18A, FYRD1, SP4, CSTF3, CD24, ZNF92, VWA8, UBE2K, DHX57, EIF3J, ZNF644, SKA3, SREK1IP1, NXN, PLP1, CC2D2A, XKR6, RLIG1, GLS, ZDHHC13, CNKSR2, FOXN2, WDR19, MIOS, LEMD3, SMAD4, RAB2A, ZNF518A, USP38, LMBR1, INTS10, SMG1, ANKRD17, FABP5, SIRT5, MED6, BRAF, VPS13A, ZNF681, ZNF148, PDLIM1, LRPPRC, ACAP2, RBM12B, TTF1, PDGFA, GALNT1, FARSB, PRPF39, DEPDC1B, TTC17, SLC39A10, TAF9B, FANCI, WDFY3, MBLAC2, ZNF639, EXOC2, MED31, MRPS9, ZBTB26, TSLIG3B, NHLRC2, NDUFAF5, PBRM1, NUDCD1, GLI2, GNPTAB, SMAD2, CWF19L2, PDCD10, RFXAP, SLC30A1, FZD7, PLCB4, MIA3, BUB1B, RICTOR, RSF1, SLC39A6, KANSL1, CLEC2A, DPYSL3, TRMT13, ECHDC1, ATF2, KDM2A, ZDHHC20, TRMT61B, TMPO, PIP4K2A, CACNA2D1, ZC3H6, SYNCRIP, C1GALT1, INTS6, RFX7, ORC3, SLC25A4, MTDH, ARID2, MAP7D3, GPR176, SPRED1, SRPK1, ZFP69, PTGS2, NAP1L1, C13orf42, RAVER2, ATXN3, TAF1D, SNX13, HMG20A, HOOK3, ZNF101, PRP4K, LDAH, EXTL2, ATF1, CDIN1, POLR3G, HMGN4, GLCCI1, POLA1, ZBED8L, PLPP3, WWP1, SREK1, VASH2, LRBA, CEP57, ZNF827, LCORL, USP49, CXXC5, DSG2, POLI, RO60, THOC1, GABBR1, MTRF1L, JAKMIP2, FGF2, HBP1, PSAT1, HDAC2, ADSS2, NDUFA5, ZNF138, IRS2, TFDP2, LRRTM4, KTN1, RSL1D1, ZNF708, MYSM1, MAP10, PURG, TSC22D2, EPB41L5, HMGN5, KATNBL1, PTPN13, ZNF770, MBTPS2, TNKS, MRPS27, ZNF729, LYSMD3, DTL, ODC1, BTBD3, CDK6, SDAD1, TMX1, TCERG1, TNFRSF10B, NGLY1, SYDE2, FSD1L, NEFM, SH3GLB1, MARCKS, WDR75, FAM135A, TBC1D32, FAM111B, TUT4, BDP1, CLASP2, PARPBP, CECR2, XPO4, TMEM126B, TAB2, UGGT2, IQCB1, CIP2A, SLC22A17, ZNF189, PRKRA, SRSF11, HPRT1, COP1, TOP2A, EML4, PRKX, KLHL4, ACAD8, AKAP11, NR1D2, RAB4A, ZCCHC7, SFRP1, HMGN3, ZIC2, SLC36A4, ORC4, SLC38A1, RBM25, ZNF398, TOP2B, IMPACT, SLC22A15, ZNF728, PSMC6, COA1, MAPK8, CLOCK, ROCK1, DOP1A, ZFAND6, BBS10, QSER1, ANO6, MLF1, KLHL7, ZNF397, COL4A5, ZKSCAN8, ITFG1, PRKD3, USP1, ZMYM1, GTF2E1, ZNF445, RNPC3, ZNF124, SACM1L, KIF11, FLT1, E2F5, SCAF11, SUZ12, RAI14, ZNF562, TTYH1, GOLGA4, ZNF69, LIN9, NAA35, ZNF483, TOPORS, DMXL1, GNL2, CISD1, LUZP1, KIF18B, MYO1E, WAC, NAMPT, CTDSPL2, PPP4R4, HAUS6, ARID4A, PCNX4, ANKRD10, KIAA0825, CNIH1, CHN1, CCDC112, TRPM7, KYAT3, STK4, ZNF84, CNN3, NUP35, SEC22A, MED13L, MAN1A2, TRAPPC13, KCMF1, IL34, FICD, NOP58, ZNF786, NUDT12, CEPT1, DONSON, GALNT3, TP53BP2, CCN1, CWC27, FHIP1A, TTC19, RCOR3, SHPRH, GAS2L3, PGRMC2, SPAST, FOCAD, SAAL1, TRERF1, DCUN1D4, NHLRC3, SPPL2B, TLE4, ZNF302, MSANTD2, SEMA3E, CDC7, YES1, TJP1, KRABD5, PANK1, RBM41, SIX4, GMPS, FLVCR1, ASMTL, BRCA2, GOLGB1, PGBD1, MEF2A, CCDC138, NBEA, FBXO22, PELI1, PKP4, STARD4, ANKRD18B, CCDC122, TMEM237, AP3S1, MAP4K5, CETN3, CCNL1, PEX1, VPS37A, NT5C2, WDR44, UBE2G1, SYNE2, ZZZ3, SLC16A9, ZRANB3, SSBP2, PCNP, RAB23, SETX, PHACTR2, GRK3, RECK, ECT2, BUB1, MRTFB, SOS1, C1orf54, IGF2BP3, CEMIP2, SMIM15, ZDHHC21, SALL2, HOOK1, TMX3, ZNF850, PNRC1, POT1, ZNF382, FIGN, TSPAN3, ZNF736, PARP14, MAN2A1, UBL3, DNMT3B, TOX, SKIC3, CD55, TMEM106B, USP9X, TBC1D31, ZNF793, DNAJB14, RB1CC1, EPC2, ELF2, ELMOD2, NME6, CDC37L1, S100PBP, DNAJC24, ZMYM2, COA6, COL1A1, CRISPLD1, CAVIN4, DNTTIP2, ANKRD26, INVS, AP1S2, GOPC, ENPP5, SMC6, USP44, C1orf52, ZMYND11, SMIM10, RASAL2, CASK, SLC30A9, FGFR1, BRWD1, THAP6, PRDM14, PGRMC1, RASA2, RTN4, PAK1, RBPJ, KPNA5, CCND1, WDR43, PCNX1, ZNF711, ZNF107, NUDCD2, UTRN, SRD5A1, TTC21B, CRIPT, AQR, EMSY, AKAP9, TNKS2, SSB, IKBIP, TRPC1, DDX18, CENPE, PCCA, CCDC90B, CDC27, APPBP2, RSBN1, KCNG3, SETD5, SPINK8, RIPK2, CDK8, MBD5, SACS, PHKB, CACNG8, UCHL5, SERINC2, RRAS2, NUFIP2, STK38L, CEP152, UPF2, NF1, TRAPPC2, BCL11A, PDE7A, TMEM98, SCLT1, APIP, PIK3CA, KIF23, AP5M1, ASPM, RANBP6, AGK, NLK, TPP2, RUNX1T1, CSE1L, CACNA1B, IGF1R, EFR3A, TCF4, LYPLAL1, SMARCAD1, GPR137C, STRN, SMG7, GRID2, WDR35, DNAJC28, PPA2, IREB2, TYMS, HEY2, APTX, SEMA4D, ASH1L, MYNN, FAM3C, USP13, XPA, RELCH, DCBLD2, CSRP2, AGFG1, PHC3, GSDME, PTPN14, ZNF257, FOXRED1, ELOVL7, GNAQ, NPAT, CCDC34, ZNF326, HACL1, PTEN, PPWD1, MIS18BP1, C9orf85, PEX2, ATF7IP2, ATP1A2, PPP4R3A, BLOC1S2, CCDC18, MPDZ, CNOT4, ZNF254, PHLPP1, KIAA0586, BBX, ZBTB7A, HERC4, MARCHF5, UBE2E3, FBXO17, ATG10, DNAJC2, SEPHS1, CASP8AP2, PEX12, TRAM1, CD46, ZBED5, PHF21B, MIX23, MTBP, AIDA, ZNF730, TIGD4, MYH10, PRMT3, PTPN4, QRSL1, FEM1C, FMR1, NLGN4X, ANKRD13C, FAAH2, FBXO25, MACF1, SMARCA5, MTHFD1L, PTPRZ1, UBE2V2, TIMMDC1, PARP11, AP3B1, PTBP2, TRMT1L, CACHD1, ALDH1B1, MTX2, ZNF195, ZNF280B, MFSD8, ZNF676, MRPL50, OXNAD1, YAP1, MRPL39, L1TD1, DZIP1, OBI1, MAP2K4, TRMT11, TCAF1, CPSF6, CPLANE1, CDCA2, IPO7, CAMKMT, TMA16, ZNF883, TRIB1, WRN, CD2AP, VLDLR, USP25, ARRDC3, PTPRK, ZNF429, ZNF311, EXT1, RBM4B, HLTF, ZNF718, SALL1, RAB2B, KIAA0753, CIBAR1, CHIC1, MTF2, GPATCH2L, MAPKAP1, CUL5, ZNF99, ZNF616, MIER1, HIVEP2, SYT14, BTAF1, ZNF449, UGP2, ARIH1, HPS3, UPF3B, VWDE, PHC1, ELOVL5, MLLT10, SALL3, PAWR, ZNF891, FAM171B, CEP162, DCUN1D5, DEK, NUDT13, NSD3, ADAM23, AFTPH, RNF220, PNISR, POLB, SEPTIN7, RPL39L, OTUD1, CHD1, DBF4, ME2, FGFR2, SVIP, ACSF3, DNAJC10, SSX2IP, GNPNAT1, ABHD17B, KNL1, WBP4, PPP2R2A, CTTNBP2NL, DUSP16, ZC4H2, MAD2L1, STAT1, VAT1L, PELI2, NLGN2, ZNF462, RCHY1, SYT1, CHKA, HOXB1, NDC80, MEGF10, STC2, SNTG2, EPM2AIP1, MAGI1, ABHD13, MMS22L, ATXN10, HEBP2, BCAT1, ZDHHC6, PDK3, SUV39H2, TWSG1, HSPBAP1, SART1, DUT, UCK2, SHISA9, TNPO1, TOP6BL, NPY, MSANTD4, TRAPPC8, RANBP17, NFAT5, ZNF277, ARHGEF40, AUH, SYN3, ARRDC4, EFCAB13, PPP1R12A, INIP, NIPBL, TXLNG, DHRS7B, CDYL, MRPL13, RALGPS2, CAPN7, DHRS3, KANTR, MTMR9, MED4, FGD4, RNF175, EDA2R, NECTIN2, GINS1, PREX2, PCDH11X, BMP2K, CENPF, OSBPL1A, CCDC136, XIAP, HDX, TEX10, BORA, UBTD2, SLMAP, ZNF569, TET1, MIB1, C1orf21, USPL1, SLC19A1, ROR1, PIBF1, SNRPG, TMEM184C, PODXL, LRRCC1, TMEM267, XRCC2, EZH2, MICU2, G3BP2, ARHGAP5, SYT6, GTF2H1, LIG4, RIDA, RNF130, PMM2, CHMP2B, NIFK, GATAD1, BCLAF3, NFYB, LIN28B, ARV1, SLC44A1, ZNF431, ARID4B, CHCHD3, BLTP1, ADGRA3, CEP290, LSM1, ZNF14, PHIP, HTR2C, SINHCAF, PIAS4, TDRP, SNRNP48, COX20, DZIP3, EIF2S3, ZNF141, ZNF268, SH3YL1, PLBD2, ARHGEF9, ZNF90, C9orf72, ANTXR1, KRCC1, ZNF714, DMTF1, TCAIM, UBR2, OSGIN2, MUC3A, ZDHHC17, SNAPC4, TOX3, NEK7, WASF1, TMEM87A, NAA50, GABPA, TOP1, PRPF38B, NUP37, DCUN1D1, OLIG3, PALB2, DLGAP1, HOXA1, TUNAR, PTCH1, ZNF43, SCN8A, FAF1, GORAB, KIF4A, RESF1, MAP3K7, CEP295, RSBN1L, ZBED8, BGN, ARMC8, RBM4, CCDC66, FAM133B, ZNF93, PPIG, EHMT2, PCNX2, ORC2, FAM162A, FST, ALMS1, ZNF732, LEO1, ZNF184, ZNF33B, PHF6, MOSPD2, CCAR1, CCDC14, R3HDM1, APELA, ATRX, TFB1M, PEAK1, PLEKHG4B, ASGR1, MAP2K6, RAD1, PHF20L1, ADAT2, SLC4A7, CEP120, ANKIB1, ZNF202, SMC3, FAM111A, RBPMS, TERF1, COG6, GTF2F2, BLTP3B, PDS5A, DPH7, SAMHD1, NEMF, TMEM161B, OFD1, CKAP2L, LGR4, HSPH1, PLK4, FBXO48, PNPT1, TIGD7, TLK1, ZNF121, ZWILCH, SRFBP1, TRIM33, IGF2BP2, STIL, ORC5, SKIL, SPDYE5, ANKRD12, ZNF331, SPINK5, ACBD6, SPCS2, CKAP2, UNC5D, HOXA2, WNK2, NUP107, HSD17B14, MAP3K21, SLC19A2, YTHDC2, ZNF85, WDR89, AGPAT5, DOCK3, PAN3, MYEF2, ACADSB, ZNF253, CDC73, MAP4K3, REPS1, KCTD3, ADCY2, CEP63, CPSF3, JMJD1C, PFDN4, P2RY1, BAZ2B, ZFAND3, CPNE7, RILPL1, STAP2, C18orf54, PRPF40A, ZNF780B, RIF1, KIAA1143, HIBADH, ZNF155, TMEM181, TRIO, HELB, SEMA6B, RPS6KA3, AZI2, FAM124A, TMEM218, USP34, ALG5, PIK3R4, KMT2E, UBAC2, ALDH3A2, FBXW11, SLC30A7, PKIB, ADD3, EIF5B, PPID, TARS1, POU2F1, MRPS30, CLU, FANCL, KANSL1L, PEX13, FREM2, CDKN3, FZD3, HTR1D, ODR4, MTX3, METTL5, ZFP1, TSC22D1, ZC3H15, RGMB, KDM6A, NUS1, KPNA1, STXBP3, MBTD1, DTNA, ZNF100, CDCA7L, FBXO11, SENP1, MCU, ALG13, GOLM2, TRDMT1, ZNF595, PSTK, TRNT1, EMC2, EIF2AK4, TMED5, ROCK2, GALNT7, GPM6B, FGF4, VOPP1, CMC1, ACSL3, INTU, NARS2, RPGRIP1L, THBS1, DMAC2L, FBXL7, EXO1, LRRC58, RAP2A, ZNF507, ACTA1, STK33, NDC1, SASS6, UBA6, PIGF, CXCL12, KAT6B, ATAD5, MKI67, USO1, GOLIM4, TGDS, GMFB, ELP2, CPD, TTF2, TRAF5, GNPAT, EHBP1, GAS6, SCMH1, EXOC5, PKD2, NR2C1, KIF20B, ETNK1, DIAPH3, ZNF589, VEZT, CAMSAP2, KIF21A, TPR, GADD45A, STC1, POLE2, ZDHHC2, MTREX, TASOR2, RMI1, PCM1, TIGD1, MARK1, PPME1, CUL3, DPH6, SACK1D, FANCD2, FRA10AC1, TMEM47, SMC5, RAB3GAP2, IMMP1L, MON2, NALF1, ARFIP1, NEXN, ELL2, RAD51AP1, CSNK1G3, ZNF208, ANKRD50, UBE2N, ZMYND8, AIMP1, TRIM24, UBE2E2, WWC2, SUPT20H, FOXJ3, ZFAND1, NSL1, ATP13A3, ARL14EP, AVL9, VCAN, NBDY, MRE11, ANLN, PCMTD1, PTP4A2, SIRT1, RAB28, ZMYM4, USP6NL, KCND2, DESI2, AHCTF1, FOXO1, RFX3, ADNP, PARP8, POLQ, PLXDC2, KRAS, PDE9A, CRIM1, PLSCR1, ASCC3, CCDC6, STYX, BRD7, NQO2, EEA1, HNRNPLL, FAM76B, CCNG1, RBBP6, PAK1IP1, MBIP, CLIC4, BROX, GCC2, ANK2, PUS7L, NSRP1, ZRANB2, SLAIN1, PAQR3, NLN, GPR180, TCF7L1, CENPQ, PIP4P2, PPIP5K2, SFXN1, RTKN2, ZNF251, TRIP11, DPM1, WEE1, ARHGAP32, ANOS1, USP31, RABGAP1, FRS2, STRBP, PLEKHA5, KIAA1586, AK3, PRAG1, GDAP2, KIN, NAA16, BLM, CCDC82, CCDC150, PGGT1B, NUMBL, MDM2, RFC3, MARCHF7, PHLDA1, OSBPL8, MAPK14, SRP9, ZNF525, BCKDHB, ATF7IP, ZNF519, PRR14L, PGBD4, TCF7L2, ATG12, PBX3, KIAA1958, SENP6, THUMPD2, DCAF6, COBL, HIBCH, ABHD18, PNN, ARL5B, TTK, KRR1, INTS13, SH3BGRL, FKBP5, GABRB3, CGNL1, PPP2R5E, PGAP1, LRIG1, NECTIN3, C1RL, C2orf69, AGTPBP1, ANKRD28, KPNA3, MRPL42, DEPDC1, ZNF267, PPIL4, SMARCA1, ZNF613, CCNA2, CLK4, DDTL, ZNF782, SCYL2, EBAG9, MANBA, IRX2, FASTKD1, C18orf21, ZNF678, STRN3, CENPU, CTTNBP2, ZNF738, KCNT2, YAE1, URI1, ETAA1, RPAP2, GPBP1, ZNF280C, DCLRE1C, TBL1XR1, GMCL1, ZIC3, MAT2B, GRHL2, TUBE1, RLF, SC5D, ODF2L, NES, NEO1, IDE, WDR36, BMPR1A, MTMR12, SEPTIN3, ZGRF1, DENND11, GRPR, PTAR1, KIF5C, VEZF1, AASS, CCDC152, SERINC5, RABEP1, CNTLN, RIC8B, EFNA5, CEP78, WASHC4, CER1, JARID2, OLA1, COX7A2L, XPO1, N4BP2, IGSF1, OTUD7B, FRAS1, GLMN, ERCC6L2, ESF1, ZNF33A, PUM3, ERCC8, ZNF557, AFG2A, CCDC88A, CXADR, DNM1L, IARS2, GULP1, MMADHC, PLAG1, C5orf24, LSM8, CDK13, ARL6IP6, GAN, PROSER1, CFAP97, MZT1, SCG3, OTX2, RCN2, RRM2B, ZNF354B, GSK3B, ZNF669, SMS, DENND4C, ZNF91, LARP1B, MTERF3, SLC30A6, JPH1, INTS7, PIAS2, ARL5A, ITSN2, FAM117B, ZNF292, KLHL20, PPP2R3A, TUBGCP3, GPR63, GLO1, CWC22, SLC25A36, UBE2E1, EIF4E, ZNF577, TCF12, TSEN2, ZNRF2, FZD6, FANCM, CD200, NSUN7, UBE3D, RNF213, UBE2D3, TATDN1, JMY, MMP16, KIF15, USP47, IBTK, TANK, ZFC3H1, RIMS2, LATS1, SLC7A11, COPG2, MGRN1, SPATS2L, DLG1, DRAXIN, LYRM7, SCFD1, CTPS2, GLB1L3, DCAF17, PMAIP1, FAM161A, ERMP1, BBIP1, KCTD9, DUS4L, EPC1, ATXN7L1, RPAP3, UST, FBXO5, CHD9, ZNF334, VPS45, ZMYM5, STAC, VPS54, MTMR2, TENT2, ESCO2, NUP54, CEP44, HOMER1, PKN2, AGO3, TNRC6A, CENPC, PIK3C2A, PHF3, OPA1, BRIP1, AP1AR, SCNN1A, PCDH18, HEPH, WDR5B, CCDC186, GALNT17, ADGRV1, ZNF140, TTC1, TPBG, SLC16A1, MFGE8, ZIC5, USP37, REEP3, APOOL, JADE1, GSKIP, COMMD10, ARMC10, PHF21A, CYP3A5, ATM, HMGA2, CENPK, PLA2G12A, PAM, CDC42BPA, EIF4B, CCSER2, HMMR, CCN2, SLC25A40, CDK1, STK26, TBK1, SNRNP40, NAA15, LDB2, PRIM1, PIAS1, TMEM167A, BPTF, VKORC1L1, SNX5, ASPH, KNDC1, SPART, OCIAD2, ENAH, ALCAM, TBCK, CAPRIN2, LPP, BOD1L1, E2F3, RNF38, NAA25, RBM26, SEC24D, ZNRF3, LRRC8B, MINPP1, STXBP5, PSIP1, EIF1AX, SIK3, PMS1, SAV1, CEP83, CKMT1A, SCGB3A2, ZDBF2, ZNF680, ZNF75D, FGD6

Column: 41467_2022_28105_MOESM14_ESM.xlsx-TableS11-Unnamed_1
Caption: (20%) DEGs were up-regulated in CRISPRi-LTR5Hs compared to control (Fig. 5F and Supplementary Data **11**)  Supplementary Data 11
Genes (133): NFKB2, SPRY1, NDUFAF7, BICD1, PGM2, MYCL, SHISA3, NDUFV1, RAB3B, CCND1, WDHD1, SEC63, PCDH18, FNDC4, IL6ST, SAMHD1, CERT1, IL27RA, ARL4D, BRD3, HTR1D, ENO1, DR1, DCPH1, PTAR1, CFAP95, FUCA1, SPSB2, SLC4A8, SEMA6A, ADM, VSIG10, GNB4, APOE, EPPK1, CLPX, ELK3, RUFY1, RASD1, VSTM2B, TM7SF2, KLHL18, MT1E, MYC, PUF60, CHCHD4, TMED5, TXNDC15, TCEA1, EEIG2, CACNA2D2, TAF13, SLC60A2, HEY2, ST6GAL1, CNIH4, OVCH2, ZNF232, PLAAT3, RAB17, S1PR3, PAIP1, ALPL, STAT2, LPCAT1, FGFRL1, THOC5, AFF1, SLC25A44, NDUFAB1, PDZD4, PCYOX1L, RAD51, GSTA3, PROM1, RGS16, ASRGL1, SHC2, KLF7, RNF135, NTS, ARFGEF2, ENO2, APOC1, TMTC1, ARTN, MPHOSPH8, ITM2C, NLRP2, TNK2, NRBP2, EDN1, CCDC163, RMND1, IFT172, IRX4, MSTO1, ZNF875, REEP6, SLC66A3, DNALI1, ACTG2, CEBPZ, ZDHHC9, SMIM10L2A, DCAF5, MYBL2, A4GALT, RBBP9, FN1, KRT18, NRIP3, LYPLA1, SLC25A16, GFRA1, STOM, OXT, VIM, ASIC1, GABRE, DEFB107B, SHH, PTCH2, HYCC1, TMEM167B, GSTP1, MPI, VWA1, CD38, ZNF90, ZNF682, CHST2, SOCS4

Column: 41467_2022_28105_MOESM16_ESM.xlsx-TableS13-Unnamed_1
Caption: sites associated CRISPRi-LTR5Hs DEGs showed a similar pattern (Supplementary Fig. 8F and Supplementary Data **13**)  Supplementary Data 13
Genes (130): IFT172, BICD1, TMEM167B, ASRGL1, HTR1D, EEIG2, RASD1, TCEA1, SHC2, OXT, DCAF5, SMIM10L2A, TAF13, MT1E, PTCH2, A4GALT, PUF60, RUFY1, CERT1, WDHD1, RAB3B, SLC60A2, AFF1, DNALI1, ZNF232, TNK2, LPCAT1, ASIC1, FNDC4, TMED5, RNF135, ENO1, REEP6, DEFB107B, KLHL18, SPRY1, HYCC1, ELK3, IRX4, TMTC1, KLF7, ZNF90, SLC25A16, IL27RA, ZNF875, PCYOX1L, CACNA2D2, CHCHD4, NRBP2, GSTA3, GSTP1, NLRP2, MPHOSPH8, THOC5, MYBL2, FGFRL1, PROM1, ITM2C, CD38, ARTN, OVCH2, RAD51, VIM, SEC63, SEMA6A, HEY2, ARFGEF2, APOC1, NDUFV1, CLPX, TM7SF2, GNB4, CHST2, SHH, KRT18, ZDHHC9, EDN1, RGS16, VWA1, SHISA3, SLC66A3, ARL4D, NDUFAB1, BRD3, ZNF682, PDZD4, CFAP95, VSIG10, VSTM2B, PGM2, EPPK1, FUCA1, SAMHD1, ALPL, ACTG2, RBBP9, IL6ST, S1PR3, LYPLA1, PTAR1, ST6GAL1, STOM, SLC4A8, NDUFAF7, DCPH1, SPSB2, CNIH4, STAT2, CCND1, MPI, ADM, CCDC163, NRIP3, MSTO1, NTS, PLAAT3, SLC25A44, FN1, RMND1, GABRE, NFKB2, APOE, MYCL, CEBPZ, TXNDC15, SOCS4, PAIP1, DR1, ENO2, MYC

Column: 41467_2022_28105_MOESM15_ESM.xlsx-Sheet1-Unnamed_1
Caption: significantly enriched within 200 kb next to LTR5Hs copies (Fig. 5G and Supplementary Data **12**)  Supplementary Data 12
Genes (105): SMIM10L2A, ASRGL1, CFAP95, SLC66A3, VIM, WDHD1, KLHL18, NDUFV1, ZNF682, IL6ST, MYC, RGS16, LYPLA1, NTS, DEFB107B, GSTA3, CEBPZ, ENO1, IFT172, CD38, ZNF90, OVCH2, TMEM167B, NDUFAB1, ZNF875, NLRP2, DR1, PTAR1, PAIP1, IRX4, STOM, APOC1, VSIG10, ARL4D, EEIG2, ST6GAL1, SHC2, CLPX, MPI, SLC25A16, BICD1, FN1, PCDH18, RASD1, KLF7, IL27RA, ZNF232, PLAAT3, ENO2, MSTO1, TAF13, A4GALT, FGFRL1, GNB4, PGM2, OXT, EPPK1, PTCH2, SLC25A44, VWA1, PROM1, CERT1, ITM2C, CHCHD4, RAB3B, TNK2, STAT2, TCEA1, APOE, LPCAT1, HYCC1, THOC5, SLC4A8, GSTP1, NRBP2, MYBL2, RNF135, NRIP3, HEY2, PDZD4, CNIH4, NDUFAF7, MYCL, PUF60, TMTC1, BRD3, DNALI1, EDN1, ADM, FNDC4, VSTM2B, NFKB2, RUFY1, SOCS4, S1PR3, TMED5, MPHOSPH8, CACNA2D2, GABRE, SEMA6A, RMND1, SPSB2, DCPH1, SLC60A2, CCDC163
